Paper: PMC9745484 (part 15 of 24)
Source: Rummagene, which extracts columns of genes from supplementary tables. Genes are given as human symbols even where the study used another organism, and not in the table's order.

Column: JCSM-13-3106-s001.xlsx-Sheet1-name_8
Caption: and DLK1 and inhibitors of cell cycle (CDKN1C) implicating a satellite‐like cell population (Table **S2**)  Table S2. Enrichment of snSeq clusters  Click here for additional data file
Genes (2175): AAAS, AARSD1, ABCB6, ABCG1, ABHD10, ABITRAM, ABL2, ABLIM1, ABLIM3, ABRAXAS2, ABTB2, ACACA, ACAD9, ACAP3, ACAT1, ACBD3, ACER3, ACIN1, ACLY, ACO2, ACOT9, ACOX1, ACOX3, ACSL1, ACSL3, ACSS2, ACTA1, ACTC1, ACTN1, ACTR2, ACVR1, ACVR2A, ADAM17, ADAMTS1, ADAMTS12, ADAMTS19, ADAMTS5, ADAMTS6, ADAMTS7, ADCK1, ADCY1, ADD1, ADD3, ADGRA2, ADGRG2, ADGRL1, ADGRV1, ADH5, ADSS2, AEBP1, AFF1, AFF4, AFMID, AGAP3, AGFG1, AGL, AHCYL1, AHDC1, AHI1, AHNAK, AIMP2, AK2, AKAP1, AKAP10, AKAP13, AKAP19, AKAP7, AKAP8L, AKNA, AKNAD1, AKT1, ALDH1L2, ALDH3A2, ALG11, ALG6, ALG9, ALKBH2, ALPK1, ALPK2, ALPK3, ANKMY2, ANKRD36, ANKRD36B, ANKRD42, ANKRD52, ANKZF1, ANOS1, ANTKMT, ANTXR2, ANXA1, ANXA5, ANXA7, AP1AR, AP1G1, AP1S2, AP2A1, AP3B1, AP3D1, AP5M1, AP5Z1, APAF1, APLF, APLP2, APOE, APOOL, APPL1, APTX, AQR, AR, ARCN1, ARF4, ARFGAP1, ARFGAP2, ARFGEF3, ARHGAP19, ARHGAP20, ARHGAP42, ARHGAP5, ARHGEF10, ARHGEF2, ARHGEF3, ARID3A, ARID4B, ARID5B, ARIH1, ARIH2, ARK2N, ARL1, ARL10, ARL14EP, ARL16, ARL4A, ARL5A, ARMC1, ARMC9, ARMCX3, ARPC2, ARPC4, ARPC5, ARPP21, ARSG, ARSJ, ASAH1, ASAP2, ASAP3, ASPH, ASPN, ASPSCR1, ASS1, ASTN1, ASTN2, ATAD2, ATF1, ATF7IP2, ATG12, ATG13, ATG14, ATG2B, ATG5, ATG7, ATL2, ATL3, ATN1, ATP10D, ATP13A3, ATP1B1, ATP1B3, ATP2A1, ATP2C1, ATP5F1E, ATP5MG, ATP6V1D, ATPAF2, ATXN7, AUH, AXIN2, AXL, AZI2, AZIN1, B2M, B4GALNT3, B4GALT1, BACH2, BAG2, BARD1, BASP1, BAZ1B, BCAR1, BCAR3, BCHE, BCL2, BCL2L14, BCL6, BCOR, BDH2, BFAR, BLCAP, BLOC1S6, BLZF1, BMP1, BMP5, BMPR1B, BOC, BOD1L1, BORCS7, BRAP, BRAT1, BRD1, BRIP1, BTAF1, BTBD3, BTBD7, BTF3, BTF3L4, BTN2A1, BUB1B, BUD13, C11orf58, C12orf76, C14orf132, C1S, C1orf198, C21orf91, C2CD3, C2orf76, C5orf24, C6orf62, CAB39, CACNA1D, CACNA1S, CACNA2D1, CACUL1, CACYBP, CALCOCO2, CALCRL, CALD1, CALN1, CAMK4, CAND1, CAP2, CAPN2, CAPN6, CAPRIN1, CAPZA1, CARM1, CARMIL1, CASP8AP2, CASP9, CAST, CASZ1, CAT, CATSPERE, CAV3, CBX3, CBX6, CC2D1A, CCBE1, CCDC102B, CCDC126, CCDC138, CCDC141, CCDC150, CCDC18, CCDC200, CCDC25, CCDC50, CCDC6, CCDC77, CCDC88C, CCN1, CCN2, CCND2, CCND3, CCNG1, CCNI, CCNJ, CCSER1, CCZ1B, CD164, CD36, CD99, CDADC1, CDAN1, CDC27, CDC37, CDC42EP3, CDC42EP4, CDC42SE1, CDC73, CDH13, CDH15, CDH23, CDH4, CDH8, CDK5RAP1, CDK5RAP3, CDKL3, CDYL2, CEBPG, CENPC, CENPK, CENPP, CENPV, CEP112, CEP126, CEP250, CEP43, CEP57L1, CEP97, CERK, CERT1, CFAP44, CFAP70, CFAP97, CGGBP1, CGNL1, CHD4, CHD8, CHIC2, CHMP4A, CHODL, CHP1, CHPT1, CHRNB1, CHRNG, CHSY1, CHSY3, CHTF18, CIAO1, CIC, CILK1, CIP2A, CISD1, CIT, CKAP5, CKS2, CLCN4, CLCN5, CLCN7, CLDN11, CLDN12, CLINT1, CLIP1, CLIP4, CLK2, CLK4, CLMP, CLN5, CLPB, CLPTM1L, CLSTN1, CLSTN3, CLTA, CLTC, CLYBL, CMTR2, CNKSR3, CNOT2, CNOT9, CNST, CNTN5, CNTN6, COBL, COG4, COL11A1, COL13A1, COL18A1, COL19A1, COL23A1, COL25A1, COL26A1, COL27A1, COL2A1, COL4A1, COL4A2, COL5A3, COL6A1, COL6A6, COQ8A, COQ9, CORO1C, CORO7, COX19, COX7C, CPD, CPEB4, CPNE1, CPSF2, CPSF4, CPSF7, CRAMP1, CRCP, CREB3L2, CRIM1, CRLS1, CROT, CRTAP, CRYAB, CS, CSNK2A1, CSNK2A2, CSRNP2, CST3, CTCF, CTDSPL, CTNNA1, CTNNBL1, CTSA, CTSC, CTTNBP2NL, CUL1, CUL2, CUL3, CUL7, CWF19L1, CWF19L2, CYB5D2, CYB5R1, CYB5R3, CYB5R4, CYFIP2, CYP51A1, CYP7B1, CYREN, CYTH1, CYTH2, CYTH3, CYYR1, DAAM2, DAB2, DAB2IP, DAG1, DALRD3, DAP, DAPK1, DARS1, DAZAP1, DBF4, DCAF17, DCAF5, DCAF6, DCAF7, DCHS2, DCLK1, DCP1B, DCP2, DCTN1, DCTN2, DCUN1D2, DCUN1D5, DDHD2, DDI2, DDIT3, DDIT4, DDR1, DDR2, DDX1, DDX11, DDX19A, DDX19B, DDX24, DDX31, DDX52, DDX60L, DEAF1, DENND10, DENND2B, DENND4C, DENR, DEPDC1B, DEPTOR, DERA, DERL2, DES, DESI2, DGKD, DGKZ, DHCR24, DHRS7, DHX16, DHX29, DHX30, DHX33, DHX34, DHX36, DHX37, DIAPH3, DIDO1, DIMT1, DLD, DLG2, DMWD, DNA2, DNAI3, DNAI4, DNAJB1, DNAJB11, DNAJC17, DNAJC18, DNAJC27, DNAJC3, DNAJC7, DNAL1, DNM2, DNMBP, DOCK5, DOCK6, DONSON, DPF2, DPP9, DPYSL5, DRAM2, DRG1, DSE, DTD2, DTWD2, DUSP11, DUSP22, DYNC1LI2, DYNC2H1, DYNLT1, DYRK1A, E2F4, E2F5, E4F1, EBPL, ECPAS, EDA, EDIL3, EEF1A1, EEF1E1, EEF1G, EFNB2, EGFR, EGLN3, EGR1, EIF2AK2, EIF2B1, EIF2D, EIF4ENIF1, ELAVL3, ELF1, ELL2, ELOB, ELP1, ELP3, EMC10, EMC2, EMG1, EML2, EML4, EMP2, ENC1, ENO3, ENPEP, ENTPD5, ENTPD6, EPG5, EPM2AIP1, EPS8, ERAP1, ERCC1, ERCC3, ERI2, ERLEC1, ERN1, ERP44, ERVK3-1, ESRRG, ESYT1, ESYT2, ETAA1, ETFRF1, ETV1, ETV6, EVA1C, EXOC1, EXOC5, EXOSC7, EXOSC8, EYA2, EYA4, EYS, EZH2, FADS2, FAM114A1, FAM117A, FAM133B, FAM13A, FAM171B, FAM20A, FAM20B, FAM227B, FAM50A, FAM76A, FAM76B, FAM81A, FANCB, FANCD2, FANCI, FANCL, FASN, FASTKD1, FAT4, FAU, FBF1, FBLIM1, FBN1, FBN2, FBRSL1, FBXL12, FBXL13, FBXO22, FBXO28, FBXO30, FBXO8, FBXO9, FCGRT, FCHO2, FDX1, FEM1B, FERRY3, FEZ1, FGD4, FGF14, FGF2, FGF7, FGFR2, FHIP1B, FHL1, FKBP1A, FKBP9, FLCN, FLNC, FLRT2, FMNL3, FNBP1L, FOSB, FOXK2, FOXP1, FPGT, FREM1, FRMD3, FRS2, FSIP1, FST, FSTL1, FTH1, FTL, FTSJ1, FUBP1, FUT9, FYCO1, FYRD1, FZD4, FZD6, G3BP1, G3BP2, GABARAPL1, GABRB3, GALNS, GALNT10, GALNT17, GALNTL6, GANAB, GAPDH, GAPVD1, GART, GAS1, GAS2, GASK1A, GBE1, GCLM, GCN1, GCNA, GCNT7, GCSH, GDAP2, GDF11, GDI1, GDI2, GEMIN5, GFM2, GFOD2, GFPT1, GGA1, GGA2, GGCT, GJA1, GLI3, GLIPR2, GLIS3, GLO1, GLRA2, GLRB, GLT8D2, GLYR1, GMDS, GMEB1, GMEB2, GMPS, GNA13, GNB4, GNB5, GNG12, GNG7, GNL1, GNPAT, GNPTG, GNS, GOLPH3, GORASP2, GOSR2, GPAM, GPBP1, GPBP1L1, GPC3, GPC5, GPC6, GPHRA, GPR137B, GPR137C, GPR161, GPR180, GPSM1, GPT2, GRAMD1A, GRIA4, GRIN2B, GRM3, GRM8, GSE1, GSG1L, GSN, GSR, GTF2H1, GTF3C2, GTF3C3, GTPBP2, GTPBP8, GUSB, GXYLT1, GXYLT2, GYS1, H4C3, HACD3, HADH, HADHB, HAGH, HAS2, HAX1, HDAC7, HDDC2, HDLBP, HEATR4, HEATR5A, HEATR6, HECW1, HEG1, HELLS, HELZ, HERPUD2, HES1, HES4, HEXB, HIBCH, HIP1R, HIPK3, HIVEP3, HK2, HMGB1, HMGCR, HMGN4, HMOX2, HNRNPH1, HNRNPLL, HNRNPR, HOXC6, HOXC8, HPF1, HPRT1, HPSE2, HSDL1, HSP90AA1, HSP90B1, HSPA12A, HSPA1A, HSPA1B, HSPA8, HSPB1, HSPE1, HSPG2, HSPH1, HUS1, HYCC1, HYCC2, IARS1, ICA1L, ICE1, ID1, ID2, ID3, IDH2, IDH3A, IDH3B, IDH3G, IER2, IFI27L1, IFNAR1, IFT25, IFT38, IFT74, IFTAP, IGBP1, IGDCC4, IGF2BP3, IGFBP4, IGFN1, IGSF1, IGSF6, IKBIP, IL11RA, IL1RAPL1, IL6ST, ILK, ILRUN, IMMT, INKA2, INPP1, INPP4B, INPP5A, INPP5F, INSIG1, INSL6, INTS1, INTS12, INTS2, INTS6, INTS9, IP6K1, IPO8, IPPK, IQCE, IQGAP1, IRS1, ITGA11, ITGA4, ITGA5, ITGA7, ITGA9, ITGAV, ITGB5, ITGB8, ITM2A, ITPK1, ITPRID2, ITSN2, IWS1, JAKMIP2, JAM2, JAZF1, JCAD, JKAMP, JOSD1, JPH1, JPH2, JTB, KANK2, KAT6A, KAZN, KCNMB4, KCNN2, KCTD9, KDELR2, KDM1B, KDM4A, KDM4B, KDM5A, KDM5D, KIAA1217, KIAA1671, KIF13B, KIF18B, KIF1A, KIF26B, KIF2A, KIF3B, KIF3C, KIF9, KIFAP3, KLF3, KLHDC1, KLHL2, KLHL20, KLHL24, KLHL4, KMT2A, KMT2D, KMT2E, KMT5A, KNOP1, KPNA1, KPNA4, KPNA5, KRABD5, KRAS, KREMEN1, KRT10, KTN1, L3HYPDH, L3MBTL1, L3MBTL4, LAMA1, LAMA4, LAMB1, LANCL2, LAPTM4B, LARP4B, LATS1, LATS2, LBR, LDB3, LDHA, LEF1, LEMD2, LEPR, LETMD1, LGR5, LIFR, LIG1, LIMD1, LIMK2, LIN28B, LIN54, LIN9, LITAF, LMAN1, LMBR1L, LMCD1, LMNB1, LMO4, LOXL2, LRMDA, LRP1, LRP11, LRP12, LRP4, LRPPRC, LRRC17, LRRC39, LRRC3B, LRRC40, LRRC41, LRRC4C, LRRC8B, LRRIQ1, LRRK1, LSM8, LTAP1, LTBP1, LTBP3, LTBP4, LUM, LYPD6B, LYSMD3, LZTS1, MACO1, MAGT1, MALRD1, MALSU1, MAML3, MAMSTR, MAN1A1, MAN2C1, MANF, MAP2K1, MAP2K6, MAP3K1, MAP3K20, MAP3K7, MAP3K8, MAP4, MAP9, MAPK1IP1L, MAPKAPK5, MAPRE2, MARCHF1, MARCHF6, MARCHF8, MARF1, MARK2, MARK4, MAST4, MAT2A, MATN2, MAVS, MBD2, MBNL2, MCCC2, MCEE, MCFD2, MCL1, MCOLN1, MCU, MCUB, MDN1, MEAF6, MECOM, MED19, MED21, MED23, MEGF10, MEGF8, MELK, MESD, MET, METAP1D, METTL16, METTL6, MFN2, MFSD1, MGAT5, MGRN1, MGST1, MGST3, MIA3, MICAL1, MICALL1, MIDEAS, MIER2, MIF, MINDY2, MINDY4, MINPP1, MIS12, MKX, MLIP, MLLT6, MMP24, MMP24OS, MMUT, MNMIP1, MOK, MORC2, MORF4L2, MORN4, MPDU1, MPPED2, MRFAP1, MRNIP, MRPL1, MRPL20, MRPL3, MRPL33, MRPL42, MRPL45, MRPL48, MRPS16, MRPS21, MRPS6, MRRF, MSH5, MSH6, MSL2, MSN, MSRB3, MTCH1, MTERF3, MTIF3, MTMR10, MTMR3, MTMR6, MTNAP1, MTPAP, MTRFR, MTRR, MTSS2, MXRA7, MYADM, MYBBP1A, MYBPC1, MYCBP, MYDGF, MYEF2, MYL1, MYL11, MYL12A, MYO16, MYO18B, MYO1H, MYPN, MYSM1, NAA15, NAA25, NAA38, NAA50, NAB1, NACA, NACC2, NADSYN1, NAGLU, NANS, NASP, NAXD, NBEAL1, NCALD, NCBP1, NCBP3, NCS1, NDC1, NDE1, NDFIP1, NDFIP2, NDST1, NDUFA9, NDUFAF7, NDUFB9, NDUFS1, NECAP2, NECTIN3, NEDD1, NEDD4, NEDD9, NEK5, NEK6, NEK7, NEMP1, NET1, NETO2, NEXN, NF2, NFE2L2, NFIB, NFKBIZ, NFU1, NHS, NHSL1, NID1, NIF3L1, NIPA1, NISCH, NKAIN3, NME4, NMRAL1, NMT2, NOCT, NOD1, NOL10, NOL8, NOL9, NOPCHAP1, NOTCH2NLC, NOTCH3, NPAT, NPIPA1, NPTN, NQO2, NR2F2, NR4A1, NRIP1, NRXN1, NT5C3A, NT5C3B, NT5DC3, NTN4, NTPCR, NUBP1, NUDT3, NUDT4, NUP133, NUP155, NUP160, NUP188, NUP205, NUP214, NUP37, NUP43, NUP54, NUP85, NUP88, NUP93, NUS1, NUSAP1, OARD1, OAZ2, OBSCN, OBSL1, OCIAD1, OGA, OGN, OLFML2B, OPA3, ORAI2, ORC4, OSBPL10, OSBPL11, OSBPL2, OST4, OTUD3, OTUD6B, OTULIN, OVOL2, OXA1L, OXR1, P3H2, P4HA2, P4HB, PABPC1, PABPC1L, PACC1, PAICS, PALD1, PALM, PALM2AKAP2, PALMD, PALS1, PANK1, PANK3, PARD3, PARL, PARM1, PARP6, PARVB, PAX3, PAX7, PAXIP1, PAXX, PCBP1, PCCB, PCDH11X, PCDH15, PCDH18, PCDH19, PCDHGB6, PCGF3, PCGF5, PCGF6, PCMTD2, PCOLCE, PCSK5, PCYT1A, PDAP1, PDCD11, PDCD2, PDCD6, PDCD7, PDE1A, PDE3A, PDE4DIP, PDE8A, PDHX, PDIA3, PDIA5, PDLIM3, PDPK1, PDPR, PDXK, PDZD8, PDZK1, PDZRN4, PELI1, PELI2, PEX13, PEX6, PFAS, PFDN1, PFKL, PGAP1, PGBD5, PGCKA1, PGD, PGGT1B, PGM1, PHACTR1, PHACTR2, PHEX, PHF12, PHF3, PHF6, PHF8, PHGDH, PHKG1, PHLDB2, PHLPP2, PHYKPL, PIGB, PIGG, PIK3R4, PIN4, PIP5K1C, PITPNA, PITX2, PKD1, PKDCC, PKIB, PKN1, PKNOX1, PKP2, PLA2G12A, PLCE1, PLCG1, PLCL1, PLEKHA2, PLEKHA6, PLEKHA7, PLEKHG2, PLEKHG4B, PLEKHM2, PLK2, PLOD1, PLOD3, PLPP3, PLS3, PLXNA1, PMS2, PNPT1, PNRC1, POFUT2, POFUT3, POLB, POLG, POLR1B, POLR3A, POLR3D, POLR3F, POLR3H, POMT2, POP5, POR, PPARA, PPARD, PPARGC1A, PPFIA4, PPFIBP1, PPFIBP2, PPIB, PPIE, PPIG, PPM1A, PPM1H, PPP1R12C, PPP1R13B, PPP2R3C, PPP2R5A, PPP3R1, PPP4R2, PPP4R3B, PPP6R3, PPRC1, PPT1, PPTC7, PRAG1, PRCC, PRCP, PRDM2, PRDM5, PRDX3, PRDX6, PRICKLE1, PRKAA1, PRKAA2, PRKAG2, PRKAR2A, PRKAR2B, PRKCB, PRKCE, PRKCH, PRKD1, PRKD2, PRKD3, PROM1, PRPF3, PRPF38B, PRPSAP1, PRR12, PRR5, PRRC1, PRRC2C, PRRG1, PRTG, PSEN1, PSIP1, PSMA3, PSME3IP1, PSMF1, PSPH, PTCD1, PTCD3, PTCHD4, PTDSS1, PTDSS2, PTGFRN, PTN, PTPA, PTPN14, PTPN21, PTPRF, PTPRN2, PTPRT, PTPRZ1, PURA, PURG, PUS10, PXDC1, PXK, PXN, PYCR1, QTRT1, RAB12, RAB1A, RAB23, RAB2B, RAB31, RAB3C, RAB40C, RABEPK, RABL3, RACK1, RAD18, RAD52, RAF1, RALY, RANBP10, RANBP3L, RANBP9, RAP2A, RASSF4, RB1CC1, RBBP4, RBBP7, RBM18, RBM24, RBM25, RBM5, RBMS1, RBPJ, RBSN, RCC1L, RCL1, RCN1, REST, RETREG1, REX1BD, REXO2, RFC1, RFC3, RFLNA, RFWD3, RGS20, RGS6, RHBDD3, RHOJ, RIC1, RIF1, RINT1, RMC1, RMI1, RMP64, RNASEH1, RNF11, RNF121, RNF122, RNF14, RNF144B, RNF145, RNF149, RNF168, RNF212, RNF24, RNF34, RNF8, RNFT1, RNH1, RNLS, RNMT, RNPEP, ROBO2, RPA1, RPAIN, RPAP3, RPGR, RPL10, RPL10A, RPL11, RPL12, RPL13, RPL13A, RPL14, RPL15, RPL17, RPL18, RPL18A, RPL19, RPL21, RPL22L1, RPL23, RPL23A, RPL24, RPL26, RPL27, RPL27A, RPL28, RPL29, RPL3, RPL30, RPL32, RPL34, RPL35, RPL35A, RPL36, RPL36AL, RPL37, RPL37A, RPL38, RPL39, RPL41, RPL5, RPL6, RPL7, RPL7A, RPL7L1, RPL8, RPL9, RPLP1, RPLP2, RPN1, RPN2, RPRD1B, RPS10, RPS11, RPS12, RPS13, RPS14, RPS15, RPS15A, RPS16, RPS17, RPS18, RPS19, RPS2, RPS20, RPS21, RPS23, RPS24, RPS25, RPS27, RPS27A, RPS28, RPS29, RPS3, RPS3A, RPS4X, RPS5, RPS6, RPS6KA5, RPS7, RPS8, RPS9, RRAGD, RRP1B, RRP36, RSPO3, RSPRY1, RTCA, RTKN, RTL8C, RTN1, RUFY1, RUNX1, RUVBL1, RXYLT1, RYBP, SAAL1, SAMD8, SAMTOR, SAR1A, SAR1B, SARM1, SASH1, SAT1, SAV1, SC5D, SCAMP3, SCAP, SCARB1, SCD, SCN3A, SCN7A, SCP2, SCRG1, SDC2, SDHC, SEC14L1, SEC23IP, SEC24B, SEC31A, SEC62, SEH1L, SEL1L, SELENOF, SELENOS, SEMA3C, SEMA3D, SEMA3E, SEMA5B, SENP1, SENP5, SEPTIN7, SERAC1, SERF2, SERINC5, SERP1, SERPINE2, SERPINF1, SERTAD2, SESN3, SETD3, SF3B1, SF3B5, SFSWAP, SFT2D2, SFXN1, SFXN2, SGCB, SGCZ, SGF29, SH3BGRL, SH3D19, SH3GLB1, SH3PXD2A, SH3RF1, SHC2, SHISA6, SHLD2, SHQ1, SHROOM3, SIAH1, SIM1, SIPA1L2, SIRAL1, SIRAL2, SIX1, SIX4, SKIL, SLAIN2, SLC12A6, SLC16A10, SLC19A2, SLC22A17, SLC24A2, SLC25A21, SLC25A25, SLC25A26, SLC25A32, SLC25A36, SLC25A37, SLC25A53, SLC2A3, SLC2A4RG, SLC30A5, SLC31A1, SLC35F4, SLC35G1, SLC39A11, SLC39A14, SLC44A2, SLC4A4, SLC5A3, SLC66A2, SLC7A11, SLC8A3, SLC9C1, SLF1, SLF2, SLIT3, SLTM, SMAD3, SMAD5, SMAD9, SMAP2, SMARCC2, SMARCD1, SMARCD3, SMC1B, SMC5, SMIM12, SMIM13, SMIM7, SMURF2, SMYD4, SNAP23, SNAP25, SNAP47, SNAPC3, SNED1, SNORC, SNRNP35, SNRNP40, SNRNP70, SNRPD2, SNTB1, SNTG2, SNUPN, SNX16, SNX18, SNX2, SNX30, SNX32, SNX6, SOCS4, SOCS7, SORBS2, SORCS1, SOX5, SOX6, SP110, SP4, SPAG1, SPAG17, SPARCL1, SPART, SPATA12, SPATS2L, SPCS2, SPDYA, SPEF2, SPEG, SPICE1, SPIDR, SPON2, SPRY1, SPSB1, SPSB4, SPTB, SPTLC1, SPTLC3, SRD5A1, SREBF1, SRF, SRGAP2, SRGAP2C, SRP54, SRRM4, SRSF10, SRSF12, SS18L1, SS18L2, SSBP3, SSX2IP, ST3GAL1, ST3GAL5, ST6GALNAC3, ST8SIA1, STAC3, STAG2, STARD3NL, STAT1, STAT2, STAT3, STAT6, STIM1, STK17B, STK24, STK26, STK36, STK38L, STK40, STMN2, STMP1, STOX2, STRADB, STRIP1, STXBP6, STYX, SUCLA2, SUCLG2, SUDS3, SUGCT, SUGP1, SUN1, SUN2, SUV39H2, SUZ12, SVEP1, SWAP70, SYDE2, SYNDIG1, SYNE1, SYNE2, SYNJ1, SYNJ2, SYNJ2BP, SYTL2, SYTL3, SYVN1, TAB2, TAC1, TADA3, TAF11, TAF12, TAF1D, TAF5L, TAF8, TAGLN, TANC1, TAPT1, TBC1D12, TBC1D23, TBC1D2B, TBC1D31, TBC1D4, TBC1D7, TBCA, TBCB, TBCCD1, TBCE, TBL1X, TBP, TBPL1, TBX15, TCAF1, TCEA3, TCEAL9, TCF4, TDG, TEAD1, TEAD2, TEAD3, TEAD4, TENT4A, TEP1, TET1, TEX2, TFDP2, TFG, TFPI, TGFB1, TGFB2, TGIF1, TGIF2, THOC1, THRA, THRAP3, THRB, THSD4, TIMM44, TIMP2, TIPRL, TJP2, TLE3, TLK2, TLL1, TM9SF3, TMED10, TMED4, TMEFF1, TMEM120B, TMEM123, TMEM132B, TMEM132C, TMEM135, TMEM138, TMEM170A, TMEM175, TMEM179B, TMEM182, TMEM209, TMEM214, TMEM230, TMEM237, TMEM243, TMEM267, TMEM38A, TMEM38B, TMEM39B, TMEM45A, TMEM9, TMEM98, TMOD3, TMPO, TMSB10, TMTC3, TNFRSF10B, TNFRSF19, TNNC2, TNNI1, TNNT2, TNNT3, TNS3, TOMM7, TOR1AIP1, TP53BP1, TPCN1, TPD52L2, TPM1, TPM2, TPT1, TRAF5, TRAM1, TRAM2, TRANK1, TRAPPC2, TRAPPC6B, TRIB3, TRIM2, TRIM23, TRIM25, TRIM4, TRIM55, TRIM56, TRMT13, TRNAU1AP, TRNT1, TRPC1, TSBP1, TSC1, TSC22D1, TSC22D2, TSFM, TSHR, TSHZ2, TSPAN11, TSPAN31, TSPAN7, TSPAN9, TSPYL2, TTC1, TTC23, TTC23L, TTC33, TTF1, TTF2, TTI2, TTL, TTN, TTPAL, TTYH2, TUBGCP2, TUG1, TULP3, TVP23B, TWSG1, TXNDC12, TXNL4A, TYW1B, TYW5, U2SURP, UBA1, UBA3, UBA5, UBA52, UBA6, UBAC1, UBB, UBC, UBE2D2, UBE2D3, UBE2E2, UBE2J1, UBE2J2, UBE2O, UBE2Q2, UBE2V1, UBE2V2, UBE3B, UBE4A, UBN1, UBR4, UBXN2A, UCHL1, UCHL5, UCK2, UFM1, UHRF2, ULK1, ULK3, UNC13C, UNC45A, UNC50, UNC5C, UPF3B, UQCC2, UQCC6, UQCR10, UQCRB, UQCRC2, UROS, USO1, USP10, USP11, USP12, USP14, USP15, USP33, USP49, USP53, USP6NL, USP8, USP9X, UST, UTP14A, UTP20, UTP25, UTRN, UXS1, VAC14, VAMP4, VANGL2, VAPB, VAV3, VCAN, VEGFA, VEGFB, VGLL4, VMP1, VPS33A, VPS4A, VPS4B, VPS51, VPS53, VSIG10, VTA1, VTI1B, WAC, WARS1, WASF1, WASF2, WASHC1, WASHC2A, WASHC2C, WASHC5, WASL, WDR1, WDR13, WDR26, WDR37, WDR47, WDR6, WDR75, WDR86, WDSUB1, WHR1, WIPF1, WIPI1, WNK2, WRNIP1, WSCD1, WTAP, WWC1, WWC2, WWOX, WWTR1, XBP1, XPC, XPNPEP1, XPNPEP3, XPO1, XPO7, XRN2, XYLB, YAE1, YARS2, YBX3, YEATS4, YES1, YWHAZ, ZBED11, ZBED4, ZBED5, ZBTB20, ZBTB38, ZBTB4, ZBTB41, ZBTB43, ZBTB44, ZBTB49, ZBTB5, ZBTB7A, ZC3H14, ZC3H4, ZC3H7A, ZC3H7B, ZC3HC1, ZCCHC17, ZCCHC4, ZCCHC9, ZCWPW2, ZDHHC13, ZDHHC14, ZDHHC6, ZEB2, ZFAND1, ZFAND6, ZFC3H1, ZFP30, ZFP36L1, ZFP36L2, ZFP82, ZFX, ZFY, ZFYVE26, ZFYVE27, ZFYVE28, ZGPAT, ZIC4, ZKSCAN8, ZMAT4, ZMIZ2, ZMPSTE24, ZMYM5, ZNF10, ZNF100, ZNF106, ZNF146, ZNF16, ZNF195, ZNF207, ZNF217, ZNF224, ZNF26, ZNF264, ZNF283, ZNF286A, ZNF3, ZNF300, ZNF322, ZNF345, ZNF354A, ZNF394, ZNF398, ZNF429, ZNF430, ZNF432, ZNF438, ZNF44, ZNF444, ZNF445, ZNF480, ZNF484, ZNF490, ZNF493, ZNF496, ZNF500, ZNF510, ZNF512, ZNF512B, ZNF529, ZNF540, ZNF552, ZNF557, ZNF561, ZNF564, ZNF569, ZNF571, ZNF585B, ZNF586, ZNF587, ZNF592, ZNF680, ZNF701, ZNF714, ZNF737, ZNF786, ZNF789, ZNF800, ZNF804B, ZNF821, ZNF84, ZNF875, ZNHIT6, ZRSR2, ZSCAN21, ZSCAN26, ZSCAN29, ZWILCH
